Paper: PMC12116238
Gene lists read by software from the paper's tables and supplementary files (Rummagene). Names were converted to human gene symbols, whatever the organism studied; row order is not kept.

Column: jmg-62-6.nxml-Table_1-Relevant_ASD-related_gene_or_locus
Genes (56): PTEN TCF12 DNMT3A CTNNB1 DDX3X SYNGAP1 ANKRD11 NRXN1 TRIP12 KDM3B CDC42 SHANK3 KCNB1 MYT1L SCN2A FOXP1 NLGN3 NEXMIF NAA15 SOX5 WDFY3 NLGN4X TRRAP SMARCC2 MEIS2 CUL3 SLC6A1 CAPRIN1 KMT2E RORB WAC KDM6A ADNP MTSS2 CNOT3 SHANK2 NSD1 ARID1B ASXL3 SET KCNQ2 KMT2A CHD8 CASK FMR1 MBD5 TET3 GRIN2B ASH1L MECP2 EHMT1 POGZ NF1 TLK2 CHD2 ZEB2

Column: jmg-62-6-s001.docx-0-Relevant_ASD-related_Gene_or_Locus
Genes (89): KCNB1 CDK11B NLGN3 TUB NAA15 TRRAP UBR5 RORB SMARCC2 PTCHD1 ASXL3 SYNGAP1 NAV2 PCOLCE ARID1B POMC SOX5 MEIS2 ANKRD11 FRMPD4 MYT1L CDC42 RANBP17 CNOT3 CASK CAPRIN1 MTSS2 TCF12 SOX3 KMT2E ARHGAP4 PCDH19 PER2 TLK2 WDFY3 NRXN1 ADNP PIK3CA SLC6A1 KDM4C NLGN4X ASH1L KMT2A LRFN5 SET SETD5 CTNNB1 SHANK3 MAP1A CHD3 POGZ CIC TET3 GPR37 NEXMIF EHMT1 KCNQ2 CHD2 KDM6A MBD5 FMR1 ANKS1B NF1 NLGN1 CHD8 SCN8A DNMT3A TMLHE HCN1 MECP2 KIF1A TRIP12 ZEB2 GRIN2B SHANK2 HUWE1 NSD1 AMOTL1 PTEN KDM3B TRPC6 DDX3X SETD1A WAC SCN2A PPP3CB FOXP1 CACNA1F CUL3
